Paper: PMC6642169
Gene lists read by software from the paper's tables and supplementary files (Rummagene). Names were converted to human gene symbols, whatever the organism studied; row order is not kept.

Column: 41598_2019_46385_MOESM3_ESM.xlsx-TableS2-Kinase; 41598_2019_46385_MOESM6_ESM.xlsx-SupplementaryTable5-Unnamed_0; 41598_2019_46385_MOESM6_ESM.xlsx-Sheet3-行ラベル
Caption: 20,669 reliable phosphosites, based on 175,574 kinase-substrate pairs (Table 1, Supplementary Tables S1 and **S2**)  Supplementary Table S2
Genes (266): MAPK9 PIM2 MAP3K2 MAPK10 TSSK1B KIT NEK2 CSNK1A1 VRK2 SRM NEK4 HIPK1 MAP3K1 PAK5 PNCK MOK ULK3 DCLK1 MAP3K3 PRKX ACVR1 MELK FGFR4 PLK1 SPHK1 PLK2 GRK1 MAP3K13 PIK3CG BRSK2 EIF2AK4 TTBK1 EIF2AK2 GRK3 RET NLK MYLK2 TLK1 RPS6KA4 STK11 MAP3K20 PTK2B RPS6KA6 DAPK1 PRKACG CLK3 DYRK1A DDR2 TNNI3K RPS6KB2 PIM3 EPHB1 FRK BMPR2 MERTK SRC MAP2K2 EPHA4 FER DYRK4 MAP2K4 SLK NEK9 CSNK1G2 CHEK2 EPHA2 MAPKAPK2 OSR1 MET FGR PIM1 AURKC BLK PKN1 FGFR3 PKN2 WNK2 EPHA5 PAK6 ITK EIF2AK3 CLK1 BMPR1B IRAK1 TAOK2 DAPK2 LIMK2 TTK ROCK2 STK24 EPHA3 MUSK CIT TNK1 VRK1 AURKB JAK1 MAP2K6 CSK MAP2K3 PHKG1 CLK2 ROR1 PHKG2 DYRK1B AKT3 MAPK8 PASK MARK4 CHEK1 FGFR1 SGK1 STK38L LATS1 AKT1 WNK4 ACVR1B EPHB2 PTK2 MATK NEK1 TESK2 TLK2 EEF2K ROR2 PAK4 NEK11 DCLK2 DYRK2 CLK4 MAP2K7 RPS6KA3 CILK1 CSF1R LRRK2 STK17B DYRK3 FLT1 HIPK3 NEK6 PI4KA JAK2 PTK6 MAST2 PIP5K1C SYK RPS6KA2 MAP4K5 BTK PKN3 NTRK2 MYLK MINK1 TP53RK EPHA8 KDR TNK2 SGK3 PLK3 MAP3K10 LATS2 PKD2 SIK2 GRK5 MST1R ROCK1 PAK1 TESK1 NTRK3 STK10 EIF2AK1 GCK PAK3 MAP2K5 LTK PDK2 MAPKAPK3 FLT3 MAP3K9 HIPK4 TYK2 INSR EGFR DDR1 ROS1 FYN TSSK2 TEC EPHB4 WNK1 SPHK2 STK26 PAK2 BUB1 MKNK2 CDK16 TBK1 PBK STK25 FES SRPK1 BRSK1 SRPK2 EPHB3 MARK1 BMPR1A MTOR FLT4 STK33 RIPK2 IGF1R SRPK3 MKNK1 AKT2 STK3 EPHA1 NTRK1 PIK3C3 MAP4K4 MARK3 NEK7 MAP3K5 RPS6KA1 MAP2K1 CAMKK2 MARK2 MAP3K4 GRK2 MST1 EPHA6 NIM1K MYT1 LIMK1 TEK CAMKK1 TYRO3 LCK RPS6KA5 PIP4K2B WEE1 HCK ALK RAF1 BMX JAK3 ACTR2 DAPK3 MAPKAPK5 TNIK ZAP70 IRAK4 TXK BUB1B SGK2 MAP3K11 BRAF AXL ABL2 INSRR WNK3 HIPK2 MOS FGFR2 PKD1 ABL1 PLK4

Column: 41598_2019_46385_MOESM6_ESM.xlsx-resultcarna_all_kinases-kinase
Caption: and ULT3 (Millipore, Billerica, MA). More details on kinases are shown in Supplementary Table **S5**  Supplementary Table S5
Genes (177): SPHK2 SLK MARK1 FGFR3 CLK4 PAK3 LIMK1 EPHB3 MELK TSSK1B MAP2K4 NEK6 NEK4 LIMK2 PIM3 SRC FGR BRSK1 BRAF FLT3 TBK1 MAP3K20 PIP5K1C FGFR2 NEK9 BMPR2 EPHA3 CSK MAP2K1 BRSK2 MOS SRPK2 PIM1 ALK LCK MAP3K1 JAK3 TNIK MAP2K7 TAOK2 LRRK2 BTK RAF1 TNK1 PLK3 FYN MAP4K2 PAK4 SGK2 TYK2 FLT4 EPHA8 NLK WNK4 ROR1 BMX BMPR1B MAPKAPK5 MARK2 PAK6 EPHB2 PHKG1 TSSK2 JAK2 LTK HIPK2 PAK1 EGFR DCLK2 ROCK1 TTBK1 HIPK1 TLK2 DDR2 IRAK1 MARK3 WNK3 CILK1 SGK1 HCK LATS2 DDR1 LATS1 CLK1 PBK TLK1 FER IGF1R TYRO3 RIPK2 FGFR1 MARK4 NEK11 AXL DAPK3 DAPK1 ROCK2 MAP2K2 EPHB4 CLK3 MAP2K3 MAP2K6 AKT3 STK26 PLK1 WEE1 PIK3C3 MAP3K2 FRK PRKX PLK2 CAMKK2 NEK2 PKN1 DYRK3 PLK4 HIPK3 FGFR4 PHKG2 PKN2 SYK CLK2 TAOK3 TTK FLT1 AKT1 MAPKAPK2 PIP4K2B TEC WNK2 EPHA1 AKT2 JAK1 CAMKK1 DCLK1 VRK1 EPHA7 PASK EPHA5 MAP2K5 EPHA6 ITK KIT KDR EEF2K INSR WNK1 MAP3K4 NEK7 MAP3K3 MAP3K5 PIM2 TESK1 MET IRAK4 SPHK1 MUSK DYRK2 VRK2 EPHA4 FES ACVR2A SRPK1 DYRK1B RET EPHA2 MAPKAPK3 NEK1 BMPR1A EPHB1 ROR2 DYRK1A ZAP70 TXK BLK HIPK4 PAK2

Column: 41598_2019_46385_MOESM6_ESM.xlsx-resultcarna_all_kinases-kinase_1
Caption: and ULT3 (Millipore, Billerica, MA). More details on kinases are shown in Supplementary Table **S5**  Supplementary Table S5
Genes (246): SYK WEE1 CDK16 PAK2 RPS6KA2 PTK2 WNK4 PIM2 TESK1 MUSK SGK1 TNK1 MAP3K5 PHKG2 NTRK1 BMX DYRK1A PIM1 BRSK2 BRSK1 CILK1 MOS DAPK3 TAOK2 PIP5K1C SPHK1 LIMK2 MATK MELK SGK2 MAP3K2 SIK2 ACVR1B DAPK1 MAP2K3 PAK1 ROR1 ITK SRPK1 RPS6KA6 PAK6 EPHA5 FGFR3 KDR CLK1 MAP3K4 PDK2 AKT2 MYLK ZAP70 HIPK3 MST1 IRAK4 SGK3 CAMKK2 RAF1 MAPKAPK5 RPS6KA4 KIT ROCK2 TNK2 EGFR MAPKAPK3 TBK1 MAP2K5 DYRK1B MKNK2 IRAK1 EPHA2 ALK DCLK2 NEK1 HIPK1 EPHA8 SLK EPHB4 WNK1 TEK PASK PRKX RPS6KA3 MAP3K9 PKD2 IGF1R NEK6 JAK2 SPHK2 TLK1 PIK3C3 HIPK2 MAP3K13 MAP3K1 INSR FGR ABL2 NIM1K CHEK2 VRK2 MAPK8 MAP4K4 STK24 AKT1 MAPK10 STK11 PHKG1 CLK4 PKN2 JAK3 CHEK1 MERTK PBK TNIK FLT4 TTBK1 RPS6KA5 HCK MYLK2 MARK4 CIT PLK4 INSRR NEK7 MAP2K7 EPHB2 AXL NEK9 TYRO3 CAMKK1 NEK4 ABL1 JAK1 MAP2K6 MST1R FER CSNK1A1 PAK3 CSF1R TSSK2 NLK MARK2 DCLK1 MAP3K11 FYN MAP3K3 ACTR2 RET TNNI3K EPHA4 MKNK1 PNCK SRM FGFR2 MYT1 EPHB3 PIP4K2B DDR1 MAP3K20 EIF2AK4 RIPK2 WNK3 EPHA1 FES FGFR4 TTK RPS6KB2 BLK PLK3 SRC PLK2 EPHA6 MAP3K10 NTRK3 PKD1 EIF2AK2 LCK BUB1B CSNK1G2 LRRK2 AURKB ROR2 FGFR1 BMPR1A BRAF EIF2AK3 ROCK1 MAPK9 CLK3 NEK2 MARK1 PKN1 CLK2 WNK2 SRPK3 SRPK2 AURKC FLT3 DYRK2 NEK11 FLT1 VRK1 CSK OSR1 PIM3 LTK PLK1 DYRK3 MET TLK2 EPHA3 MAP2K1 FRK LATS2 MARK3 LATS1 RPS6KA1 BTK STK10 TSSK1B DDR2 EPHB1 MINK1 STK26 PAK5 GCK PTK6 PTK2B TEC ACVR1 AKT3 LIMK1 STK25 MAP2K2 MAPKAPK2 HIPK4 PAK4 ROS1 EEF2K BMPR1B STK3 TYK2 MAP2K4 GRK3 NTRK2 STK38L TXK BMPR2

Column: 41598_2019_46385_MOESM5_ESM.xlsx-Table_S4-threonine-directed_kinases
Caption: products. In total, 15 STKs were selected as Tyr-directed kinases (listed in Supplementary Table **S4**)  Supplementary Table S4
Genes (27): STK3 MAP2K2 MAP3K2 STK26 GCK NEK1 EEF2K MAP3K3 NEK11 MINK1 SLK STK24 OSR1 MST1 MAP4K4 TAOK2 NEK4 ROCK2 MAP2K5 CAMKK1 STK11 MAP3K5 STK25 CAMKK2 MAP4K5 TNIK PBK

Column: 41598_2019_46385_MOESM5_ESM.xlsx-Table_S4-serine_threonine_tyrosine_triple_kinases
Caption: products. In total, 15 STKs were selected as Tyr-directed kinases (listed in Supplementary Table **S4**)  Supplementary Table S4
Genes (12): MAP2K4 LIMK1 MOS WEE1 MELK RPS6KB2 DAPK1 BMPR2 MAP2K3 TESK1 MAP3K5 LIMK2

Column: 41598_2019_46385_MOESM4_ESM.xlsx-TableS3-Unnamed_1
Caption: obtained a total of 1,427 phosphorylation motifs targeted by 289 kinases (See Supplementary Table **S3**)  Supplementary Table S3
Genes (212): PLK4 NEK1 PTK2 MELK MST1 PRKACG SRPK2 BMPR1B SYK NEK9 MAP3K10 LATS1 TBK1 DYRK4 NLK STK11 ALK DDR2 NEK7 STK3 FLT3 MAPK10 SRC PRKX TNK1 MST1R FYN EPHA2 CLK1 SRM KIT EPHA3 MARK1 PKD2 TTBK1 SIK2 BMX JAK1 HIPK3 PTK6 EPHB3 MAPK9 SGK3 NEK4 MOK EPHA8 BUB1B TSSK2 ABL1 ULK3 NTRK1 RPS6KA3 CAMKK2 FES DYRK1B TSSK1B LATS2 MAPK8 GRK2 PLK2 ROS1 CHEK2 NEK6 PHKG2 DAPK1 ACTR2 FER JAK3 IRAK1 INSRR ZAP70 MAP2K2 HIPK2 PAK4 SLK SGK2 PASK CLK3 ITK PLK1 TEK EPHB2 CLK2 BTK RET STK26 MAP3K9 GCK PLK3 PIM3 MARK2 AKT1 INSR AKT2 HCK LTK MAP2K3 PAK5 TLK1 MATK MUSK DCLK1 PBK RPS6KA5 STK24 CSNK1G2 EPHA6 EGFR EPHA1 STK38L GRK5 PIM2 PAK3 IGF1R MYLK2 AXL FGFR2 STK25 HIPK1 RPS6KB2 MAP2K7 EPHB4 CILK1 MET MAP4K5 CSF1R LIMK1 WNK1 FGFR4 HIPK4 AKT3 ACVR1 STK33 MAPKAPK3 MERTK MAP3K11 RPS6KA4 RPS6KA2 BLK NTRK2 TNIK ROCK2 PKD1 PIM1 CHEK1 MARK3 KDR MAP3K1 DYRK1A DYRK3 FGFR1 RPS6KA6 ROCK1 MAP2K4 FGR SGK1 DYRK2 FLT4 OSR1 EIF2AK3 TXK STK10 TAOK2 MAP3K2 GRK1 MAP4K4 SRPK3 PAK1 MKNK2 CSNK1A1 LRRK2 WNK2 EIF2AK1 MARK4 MAP2K6 EPHB1 BRSK2 JAK2 TNK2 TEC MINK1 FRK ABL2 EPHA4 NIM1K TYRO3 EPHA5 ACVR1B BMPR1A TLK2 PTK2B MAPKAPK5 MAP3K20 AURKC NEK2 PHKG1 LCK PAK2 RPS6KA1 MAP2K1 PKN1 NEK11 FLT1 FGFR3 AURKB NTRK3 DCLK2 MAPKAPK2 CAMKK1 PKN2 PAK6 WNK3
